Paper: PMC3499322
Source: Rummagene, which extracts columns of genes from supplementary tables. Genes are given as human symbols even where the study used another organism, and not in the table's order.

Column: epi-7-1219.nxml--Subunit
Caption: high frequency in a wide variety of tumors, including rhabdoid and lung cancer tumors (**Table 2**)  Table 2. Comparison of the different mutations identified in malignancies and in intellectual disabilityARID1AARID1BSMARCA2SMARCA4SMARCE1SMARCB1
Genes (6): SMARCB1, ARID1B, SMARCE1, SMARCA2, ARID1A, SMARCA4
